Source: Rummagene, which extracts columns of genes from supplementary tables. Genes are given as human symbols even where the study used another organism, and not in the table's order.

Genes (13): NEDD4L, NKAIN1, GSTM4, PKIA, SVIL, HBEGF, DYNC1I1, APBB2, ABR, NRP2, COL4A3, EPO, INPP4A
Column: v1.xml-Table_3-Nearest_gene

Paper: PMC13670819
